Paper: PMC11609234
Source: Rummagene, which extracts columns of genes from supplementary tables. Genes are given as human symbols even where the study used another organism, and not in the table's order.

Column: main.nxml-Table_2-Gene
Genes (11): RPS15, GAPDH, RPLP0, RPL37A, ACTB, HYAL2, RPL32, YWHAZ, PPIA, RPL41, H3-3A
